Paper: PMC11958756
Source: Rummagene, which extracts columns of genes from supplementary tables. Genes are given as human symbols even where the study used another organism, and not in the table's order.

Column: 41598_2025_95549_MOESM1_ESM.pdf-1-Target
Genes (26): ADORA1, ADORA2A, ADORA2B, BDKRB2, BRD4, CCNC, CDK8, CHRM3, CMA1, CREBBP, EPHX2, FLT3, ITK, JAK2, KCNH2, KIT, MYLK, NQO2, NTRK1, PDE10A, PDE3A, PDE3B, PIK3CA, SCN10A, SLC6A4, TRPA1

Column: 41598_2025_95549_MOESM1_ESM.pdf-2-Target
Genes (30): ALK, BRAF, CCNA1, CCNA2, CCNB1, CDK1, CDK2, CDK5, CDK5R1, CYP2C19, DUT, DYRK1A, GPBAR1, GPR84, ICAM1, IGF1R, JAK1, JAK3, MAP3K8, NAAA, NOS1, NPBWR1, PARP10, PDE9A, PIK3CB, PIK3CD, PIM1, PIM2, SLC27A4, THRA

Column: 41598_2025_95549_MOESM1_ESM.pdf-3-Target
Genes (20): ADAM17, AURKA, AURKB, CDK9, ERBB2, F13A1, GRK5, HSP90AA1, HTR1A, KDR, MAOB, MMP1, NQO1, REN, ROCK1, TGFBR1, TGM1, TGM2, TRPC3, TRPC6
